Paper: PMC12081281
Gene lists read by software from the paper's tables and supplementary files (Rummagene). Names were converted to human gene symbols, whatever the organism studied; row order is not kept.

Column: main.nxml-Table_4-Unnamed_0
Genes (10): BRCA2, MSH6, MSH2, APC, ATM, MAP3K1, CHEK2, PALB2, BRCA1, MLH1

Column: mmc1.pdf-0-Gene; mmc3.pdf-11-Gene
Genes (36): FGL2, JAML, NLRP10, IVD, MRPL44, KCNAB2, YPEL3, KLHL32, ZNF461, ARHGEF6, SMC2, EXOC7, HR, TMEM167A, ZFP14, CDKN2A, CDCP2, KNL1, TMEM174, KDM1A, GNG10, TMEM222, ZNF506, DLX2, NHEJ1, IRF2BP2, MLH1, NCK2, RCN2, TTC9, MEN1, PSMC6, MED9, STK32C, TMEM163, ACRV1

Column: mmc1.pdf-1-Gene; mmc3.pdf-12-Gene
Genes (13): COL12A1, CYBC1, MAP3K1, PCDHGB3, PALB2, CHEK2, BRCA1, RNF112, BRCA2, KLK4, BARD1, ATM, BAP1

Column: mmc1.pdf-2-MSH2; mmc3.pdf-13-MSH2
Genes (5): FLCN, MLH1, APC, GAPDH, MSH6

Column: mmc1.pdf-3-Gene; mmc3.pdf-14-Gene
Genes (38): MFSD8, C9orf50, SORD, BET1, BEND5, BRCA2, CHID1, PABPN1, BSCL2, SSNA1, TMC2, DEPDC4, CCDC188, DPH1, LYST, WDR59, ADAM15, FANCM, ATP8B4, PPP5C, FOXR1, MYH7, MICB, OAT, FSIP2, MAP3K19, CHEK2, TRMT44, CNPY2, GEMIN2, ATM, SPG7, SNTG2, INVS, NAA11, PPEF2, PNLDC1, OSGIN1

Column: mmc1.pdf-5-Gene; mmc3.pdf-16-Gene
Genes (16): RTN4IP1, NLRP12, DTHD1, FGF11, DIS3, ATM, CFTR, CAMKMT, ZGRF1, KNL1, TMPRSS11D, METTL24, VPS13A, PCDHA8, CTSF, DFFA

Column: mmc1.pdf-7-Gene; mmc3.pdf-18-Gene
Genes (16): BAP1, BRCA1, BRCA2, MAP3K1, KLK4, CHEK2, PPP5C, PALB2, OSGIN1, CYBC1, ATM, GEMIN2, SNX2, DEGS1, SEC62, PNLDC1

Column: mmc1.pdf-8-Gene; mmc3.pdf-19-Gene
Genes (24): TRMT10B, RNF112, TGM7, BAP1, BRIP1, PCDHGB3, VWA2, SLC35E4, PALB2, ATM, IVD, COL12A1, BRCA2, ZNHIT1, RAD51D, PSRC1, BRCA1, PLEKHG4, KLK4, NHEJ1, BARD1, MAP3K1, CHEK2, CYBC1

Column: mmc1.pdf-9-Gene; mmc3.pdf-20-Gene
Genes (10): MLH1, APC, FLCN, MSH2, RDX, GAPDH, ACRV1, MPPE1, NPNT, MSH6

Column: mmc1.pdf-10-Gene; mmc3.pdf-21-Gene
Genes (13): CHEK2, COL12A1, RCN2, PALB2, KLK4, PCDHGB3, RNF112, ATM, BRCA2, CYBC1, BAP1, BRCA1, MAP3K1

Column: mmc1.pdf-11-Gene; mmc3.pdf-22-Gene
Genes (42): ADH1B, BRIP1, NEK11, CHID1, ELP4, ERCC3, DPH1, OIP5, PNLIP, SLC35E4, BRCA2, CHEK2, FKBP6, WDFY4, R3HCC1L, PLEKHG4, PPEF2, RELT, TMC2, INVS, PNLDC1, DOCK2, SSNA1, BET1, PPP5C, IVD, MICB, REXO5, SORD, PALB2, ESYT1, C9orf50, MYH7, JAML, MSH6, TRMT44, ATM, WDR59, UBOX5, CEACAM20, ANO2, BRCA1

Column: mmc1.pdf-12-PABPN1; mmc3.pdf-23-PABPN1
Genes (23): ZRANB3, PITPNM1, FAM161A, ITGB3, ZNHIT1, GEMIN2, SNX2, FSIP2, SPG7, NHEJ1, POLE, BEND5, LMF2, TRIT1, MXD3, RAD51D, PIGV, MARK3, MFSD8, TMPRSS6, IFNL1, BRD1, IFT57

Column: mmc1.pdf-13-Gene; mmc3.pdf-24-Gene
Genes (17): SAG, PALB2, RCN2, BET1, PACSIN3, GEMIN2, LYST, SMC2, CHEK2, INVS, PNLDC1, PPP5C, ATM, BRCA2, MYH7, SEC14L3, C9orf50

Column: mmc1.pdf-14-Gene; mmc3.pdf-25-Gene
Genes (9): BRCA2, LZTR1, BRCA1, PALB2, ATM, PCDHGB3, CHEK2, BAP1, MAP3K1

Column: mmc1.pdf-15-Gene; mmc3.pdf-26-Gene
Genes (15): ATM, BRCA2, MAP3K1, MSH2, BRCA1, MLH1, GAPDH, CTTNBP2NL, BARD1, BAP1, NPNT, MSH6, PALB2, CHEK2, APC

Column: mmc1.pdf-16-Gene; mmc3.pdf-27-Gene
Genes (16): ATM, CHEK2, KLK4, NLRP12, BRCA1, ZGRF1, CYBC1, PALB2, PCDHGB3, KNL1, MAP3K1, BAP1, BRCA2, BARD1, COL12A1, RNF112

Column: mmc1.pdf-17-Gene; mmc3.pdf-28-Gene
Genes (5): FANCM, BRCA2, LTV1, SEC14L3, ATM

Column: mmc1.pdf-35-Unnamed_0; mmc3.pdf-46-Unnamed_0
Genes (6): PIGR, BRCA1, TNFRSF14, KCNAB2, TMEM163, NEK11

Column: mmc2.xlsx-ST_30_12_Genes_All_Cancer-Supplementary_Table_30_The_PTV_burden_results_across_each_cancer_for_the_11_genes_with_posterior_probability_0_8_in_any_analysis_and_NHEJ1
Genes (12): ATM, PALB2, MSH2, MAP3K1, BRCA2, APC, BAP1, NHEJ1, MLH1, BRCA1, MSH6, CHEK2
